Paper: PMC2424181
Gene lists read by software from the paper's tables and supplementary files (Rummagene). Names were converted to human gene symbols, whatever the organism studied; row order is not kept.

Column: ijmsv05p0133.nxml--Gene
Caption: we performed relative quantitative RT-PCR, using four normal human ovary tissue samples (NO1, NO2, NO**3**)  Relative expression levels of the seven genes in four normal human ovary tissues and four human ovarian cancer tissuesGREM1LTBP 1PKD1GSTO1RMND5AUSP36POLR3E
Genes (6): GREM1, GSTO1, PKD1, POLR3E, RMND5A, USP36

Column: ijmsv05p0133.nxml--Gene_Symbol
Genes (7): GREM1, GSTO1, LTBP1, PKD1, POLR3E, RMND5A, USP36
